Paper: PMC3846176
Gene lists read by software from the paper's tables and supplementary files (Rummagene). Names were converted to human gene symbols, whatever the organism studied; row order is not kept.

Column: v1.xml-Table_2-PBL_RT-PCR_2
Genes (5): FCRL1 FCRLA PLPP5 STAP1 TCL1A

Column: v1.xml-Table_2-Unnamed_3
Genes (6): FCRLA IRF4 MS4A1 NIBAN3 PLPP5 STAP1

Column: v1.xml-Table_2-Unnamed_5
Genes (9): CD79B FCRL1 FCRL2 HS3ST1 MS4A1 PNOC SH2D1B TCL1A TLR5
